Gene lists read by software from the paper's tables and supplementary files (Rummagene). Names were converted to human gene symbols, whatever the organism studied; row order is not kept.

Genes (35): FADS2, SLC2A1, USP9X, LDHA, ACSS2, ELK4, FBN1, PEA15, CEP350, PSAP, CTSB, MVD, HAVCR1, LBH, SDC3, POMK, SPEN, THSD7A, ALDOC, USP31, RPLP0, MSN, ZNF460, APP, VSIG1, MED13, GOLGB1, ITIH2, VPS13C, CD68, MYH9, INO80D, TES, PANK3, SRC
Column: jtim-2025-0008_sm.pdf-1-Gene_name

Genes (29): SCD, HSP90B1, CPLX2, SRSF1, ARHGAP11A, ABCA1, MT-ND2, MT-CYB, HMGB1, SERBP1, ANLN, MT-ATP6, LDHB, SPATS2L, HSPA9, BIRC5, HNRNPH1, DDX18, MT-ND4, TPX2, ATAD2, HNRNPA1, TMPO, ECT2, HMGN2, MRPL3, RACGAP1, HP1BP3, CFH
Column: jtim-2025-0008_sm.pdf-2-Gene_name

Paper: PMC11921815
